Paper: PMC1770935
Gene lists read by software from the paper's tables and supplementary files (Rummagene). Names were converted to human gene symbols, whatever the organism studied; row order is not kept.

Column: 1476-4598-6-2.nxml--Gene_Symbol
Caption: liver metastases, and carcinomatoses; Figure 2 with the in vitro model, we found that **4**  Genes in common among in vivo tumors and in vitro cell linesCTGFVAV3NETO2ACSL5LOC91614ME2NOS1T1A-2CYP4Z2PCEACAM7LGI4TAS2R13HPCOL6A1APOA2NR4A1DNAJC5GMGC24103KRT4PIAS2AMNZNF213SLC39A8ADAMTS9FGF7CD36BC008967VAMP8C2orf23PLP1COLEC12ABCA8UBDUGCGL1SH3MD2INASLC37A2RAMP1FLJ11383TH1L
Genes (35): NR4A1, UBD, SLC39A8, COLEC12, ACSL5, ADAMTS9, PDPN, VAV3, NETO2, HP, APOA2, TAS2R13, CEACAM7, RAMP1, COL6A1, PLP1, CCN2, ZNF213, ABCA8, LGI4, NELFCD, PIAS2, UGGT1, NOS1, FGF7, INA, VAMP8, CD36, DNAJC5G, AMN, SLC37A2, REEP1, SH3RF1, ME2, KRT4
